Paper: PMC8461376
Source: Rummagene, which extracts columns of genes from supplementary tables. Genes are given as human symbols even where the study used another organism, and not in the table's order.

Column: mmc6.xlsx-DA_result-Gene_name_human
Caption: Supplemental Table S5
Genes (17): BRCA1, DEK, EME1, ERCC5, ESR1, HMGB1, KMT2A, MLLT10, MUS81, PARP1, RAD51AP1, RAD54L, TERF2, TOP2A, TP53, WRN, YWHAB

Column: mmc5.xlsx-Sheet1-Gene_Name_human
Caption: Supplemental Table S4
Genes (58): ACD, ADAR, ATRX, BLM, BRCA1, BRIP1, CAMP, CNBP, DDX21, DHX15, DHX30, DHX36, DNMT1, EBNA1BP2, EFHD2, EGR1, ELAVL1, ERCC2, ERCC3, FMR1, FUS, HNRNPF, HNRNPK, HNRNPL, HNRNPR, IGF2, ILF2, ILF3, MAZ, MYF5, MYF6, MYOD1, MYOG, NEIL1, NEIL2, NEIL3, NME2, NOA1, NONO, NPM1, PARP1, POLH, RECQL4, SAFB, SAFB2, SF3B3, SFPQ, SP1, SPAST, SRSF1, TERF1, TERF2, TERT, TINF2, TOP1, TP53, U2AF2, VEGFA
